Source: Rummagene, which extracts columns of genes from supplementary tables. Genes are given as human symbols even where the study used another organism, and not in the table's order.

Genes (2054): A4GNT, AANAT, AASS, AATF, ABCA1, ABCA12, ABCC10, ABCC2, ABCC8, ABHD11, ABLIM2, ABRA, ABT1, ACAA2, ACADSB, ACADVL, ACAN, ACE2, ACKR4, ACOT11, ACOT12, ACR, ACSF2, ACYP2, ADA, ADAD2, ADAM19, ADAM28, ADAM32, ADAM33, ADAM8, ADAMTS12, ADAMTS16, ADAMTS18, ADAMTS8, ADAMTS9, ADAT1, ADCY10, ADCY4, ADD1, ADGRB2, ADGRD1, ADGRE5, ADGRF1, ADGRF5, ADGRG3, ADIPOR2, ADNP2, ADPRHL1, ADPRM, ADRB2, ADTRP, AEBP1, AFAP1L2, AFP, AGPAT1, AGRN, AHI1, AICDA, AJAP1, AK8, AKAP1, AKAP11, AKAP12, AKAP13, AKAP3, AKAP6, AKAP9, AKNA, ALDH3A2, ALDH4A1, ALG5, ALPK3, ALX3, AMER1, AMPH, AMTN, ANGPTL1, ANGPTL4, ANGPTL8, ANK1, ANKH, ANKLE2, ANKRD11, ANKRD24, ANKRD28, ANKRD33B, ANKRD35, ANKRD6, ANTXR2, AP3B1, AP4E1, APBB1IP, APLF, APLP2, APOA5, APOB, APOC3, APOE, APOO, AR, ARHGAP20, ARHGAP24, ARHGAP25, ARHGAP28, ARHGAP35, ARHGDIG, ARHGEF11, ARHGEF12, ARHGEF16, ARHGEF2, ARID5A, ARID5B, ARL6IP6, ARMC12, ARRDC1, ARRDC5, ARSG, ART1, ART3, ASAP2, ASB16, ASS1, ASTE1, ASXL1, ATAD2, ATF7IP, ATF7IP2, ATG4B, ATIC, ATOSA, ATP13A3, ATP4B, ATP5IF1, ATP6V0A2, ATR, ATXN10, AURKAIP1, AWAT2, AXDND1, B4GALNT3, B4GALT1, BAG5, BAG6, BAIAP2L1, BAIAP3, BANK1, BATF2, BBOF1, BBOX1, BBS10, BBS9, BBX, BCAM, BCAR1, BCAS1, BCAT1, BCL2L14, BCL9L, BCLAF3, BCO1, BCO2, BCR, BDH2, BDKRB2, BDP1, BEGAIN, BFSP1, BHLHE40, BID, BIN2, BIRC3, BLM, BLTP3A, BMP15, BMP2K, BMX, BNC2, BNIP5, BOD1L1, BPI, BPIFA3, BPIFB1, BPIFC, BPTF, BRD1, BRD9, BRME1, BRS3, BRWD3, BSN, BSND, BTBD16, BTNL2, BUB1, C10orf71, C10orf90, C14orf39, C18orf54, C1RL, C1orf116, C1orf141, C1orf174, C1orf74, C21orf58, C2CD2, C2CD3, C2CD5, C2orf72, C3orf52, C3orf70, C5, C5orf34, C6, C6orf163, C9, C9orf152, C9orf43, CA14, CA8, CABIN1, CABP4, CABYR, CACNA1E, CACNA1F, CACNA1G, CACNA1I, CACNG1, CACTIN, CAD, CAGE1, CALCR, CALHM1, CALN1, CAMKK1, CAMSAP1, CAMTA2, CAND2, CAPN10, CAPN15, CARD11, CASKIN1, CASKIN2, CASP7, CASP8, CASP8AP2, CASS4, CAST, CATSPER4, CATSPERD, CAVIN3, CAVIN4, CBLB, CBLC, CBLIF, CBLN3, CBR4, CCDC107, CCDC110, CCDC127, CCDC14, CCDC141, CCDC15, CCDC154, CCDC157, CCDC175, CCDC178, CCDC18, CCDC183, CCDC191, CCDC38, CCDC40, CCDC59, CCDC60, CCDC68, CCDC73, CCDC86, CCDC88B, CCDC88C, CCDC90B, CCDC92, CCKAR, CCL20, CCNF, CCP110, CCPG1, CCR4, CCR7, CCR8, CCRL2, CCS, CD101, CD151, CD2, CD22, CD226, CD244, CD248, CD28, CD40, CD44, CD5, CD80, CD86, CD99L2, CDC25B, CDC42BPB, CDC42BPG, CDC42EP1, CDC6, CDCA3, CDCA5, CDCA7L, CDCP1, CDH12, CDH16, CDH17, CDHR2, CDHR3, CDHR4, CDK5RAP2, CDKL3, CDRT4, CEBPZ, CELA1, CENPC, CENPE, CEP128, CEP131, CEP135, CEP250, CEP350, CEP44, CEP57L1, CEP63, CEP70, CEP78, CEP85, CEP85L, CEP89, CES5A, CFAP100, CFAP161, CFAP251, CFAP43, CFAP53, CFAP65, CFDP1, CFI, CFLAR, CFTR, CGN, CHAF1A, CHAF1B, CHD1, CHD1L, CHD6, CHGA, CHGB, CHID1, CHRNA2, CHRNA4, CHRND, CHRNG, CIART, CIC, CIITA, CIMIP2A, CLCA1, CLCN1, CLDN20, CLEC1B, CLEC3B, CLEC4D, CLEC4F, CLEC7A, CLGN, CLIP1, CLMN, CLPB, CLPP, CLSTN1, CLSTN2, CLVS1, CMA1, CMBL, CNBD2, CNDP1, CNDP2, CNMD, CNNM4, CNOT12, CNTLN, COBL, COBLL1, COG3, COG4, COG5, COIL, COL12A1, COL16A1, COL17A1, COL18A1, COL20A1, COL22A1, COL23A1, COL27A1, COL3A1, COL4A4, COL6A6, COL9A1, COMMD10, COPRS, COX7A2L, CPA1, CPA5, CPA6, CPAP, CPB1, CPED1, CPM, CPPED1, CPVL, CPZ, CRACDL, CRACR2A, CRACR2B, CREB3, CREB3L3, CREBZF, CROCC, CRTAC1, CRYBB1, CRYBG1, CSF1R, CSF3R, CSMD2, CTBP2, CTF1, CTHRC1, CTNS, CTRC, CTSW, CUBN, CUTA, CWF19L2, CX3CL1, CXCR3, CYB5R1, CYP1A1, CYP1B1, CYP20A1, CYTL1, DAAM2, DAB2, DAXX, DCHS2, DCLRE1B, DCPH1, DCST1, DCSTAMP, DDHD1, DDIAS, DDX10, DDX21, DDX4, DDX49, DDX54, DDX55, DDX60, DELE1, DENND1C, DENND3, DERL3, DGKG, DGKQ, DHRS1, DHRS7B, DHRS9, DHX34, DIPK2B, DIS3, DIS3L2, DISP2, DLEC1, DLGAP4, DLGAP5, DLL1, DMBT1, DMKN, DMP1, DMRT2, DNA2, DNAAF8, DNAAF9, DNAI2, DNAJB9, DNAJC2, DNAJC5B, DNASE1L3, DNMBP, DNTT, DNTTIP2, DOCK8, DOK1, DOP1A, DOP1B, DPP10, DPP4, DPP7, DPP9, DPYS, DRC1, DRC11, DRC2, DRC3, DRC4, DRD1, DSC2, DSC3, DSCAM, DSG2, DSG3, DSP, DTHD1, DTX4, DUOX2, DUSP12, DXO, DYDC1, DYNC2I1, EBNA1BP2, ECM1, ECSIT, EDN2, EFCAB12, EFCAB5, EFCAB6, EFCAB7, EFHC1, EFNA1, EFNB3, EFR3A, EGFLAM, EHMT1, EIF2A, EIF2AK3, EIF2AK4, EIF4G3, ELANE, ELF4, ELK1, ELL3, ELMO3, ELMOD3, ELN, EMB, EMC1, EMC10, EMCN, EML3, ENDOG, ENDOV, ENG, ENTHD1, ENTPD2, ENTR1, ENTREP1, EPAS1, EPB42, EPG5, EPHA5, EPHB3, EPHX2, EPN1, EPO, EPS8L3, ERAP1, ERBIN, ERCC6L, ERGIC2, ERI2, ERICH1, ERICH3, ERICH6, ERMN, ESCO1, ESCO2, ESF1, ESYT2, ESYT3, ETAA1, ETV2, ETV4, EVC, EVI5, EVPL, EXOC4, EXOC8, EXTL1, F10, F11R, F2, F2R, F2RL1, F2RL2, F2RL3, F8, FAAH, FADS6, FAM107B, FAM114A1, FAM124A, FAM135A, FAM13A, FAM151A, FAM161A, FAM171A1, FAM180A, FAM184B, FAM193A, FAM20B, FAM20C, FAM216B, FAM227A, FAM227B, FAM43A, FAM78A, FAN1, FANCD2, FANK1, FASN, FAT4, FBH1, FBLIM1, FBXO24, FBXO34, FBXO36, FBXO47, FBXO5, FCER1A, FCMR, FCRL1, FCRLA, FCRLB, FDXR, FER1L6, FERMT3, FETUB, FFAR2, FGA, FGD2, FGD3, FGD5, FGGY, FGL2, FH, FHIP1B, FHL5, FHOD1, FIBCD1, FKBP15, FLT1, FLVCR2, FMN2, FN3K, FNBP1, FNDC1, FNDC4, FNDC7, FNDC8, FNIP1, FOXI1, FOXI3, FOXN4, FOXP4, FRAS1, FREM2, FRK, FRMPD4, FRY, FRYL, FSAF1, FSCN3, FSD2, FSIP1, FSTL4, FUBP3, FUT8, FYB1, FYCO1, FYRD1, FZD3, G3BP2, GAA, GAB3, GABRA4, GABRE, GAK, GALNT15, GALNT5, GANC, GAPDHS, GAREM2, GARIN2, GARNL3, GARS1, GAS2L2, GATAD2A, GBGT1, GCC2, GCN1, GDF3, GDF5, GDPD5, GEMIN4, GEMIN5, GGH, GHR, GHSR, GIN1, GIT2, GLB1L2, GLCE, GLI2, GLIPR1, GLMP, GLP1R, GLT8D1, GMCL1, GNL3, GOLGA1, GOLGA3, GOLGA5, GOLGB1, GORASP1, GOT1, GP2, GPA33, GPC4, GPD2, GPKOW, GPR107, GPR119, GPR151, GPR155, GPR156, GPR180, GPR31, GPR39, GPR50, GPR55, GPR63, GPR65, GPRASP3, GPRC5C, GPRIN2, GPRIN3, GPX7, GRAMD2B, GRAP2, GRHPR, GRIN2A, GRIN2C, GRK6, GRSF1, GRWD1, GSDMD, GSTO2, GSX2, GTF3A, GTPBP8, GTSE1, GUCY2C, GUCY2D, GUSB, GYS1, GZMA, H6PD, HAO2, HAPLN4, HASPIN, HAUS5, HAUS8, HAVCR2, HCCS, HCFC1R1, HCK, HDAC6, HDC, HDX, HECW1, HECW2, HEG1, HELB, HELQ, HES7, HFM1, HGD, HIGD1B, HINFP, HIPK4, HIVEP2, HJURP, HK3, HMGB4, HMGCR, HMGXB3, HNRNPAB, HORMAD2, HOXD1, HOXD12, HPS4, HPS5, HR, HRC, HROB, HSD17B7, HSF2BP, HSH2D, HSPG2, HTR2B, HTR5A, HTR6, HTR7, HTT, HYAL4, IARS1, IBA57, ICA1, ICE1, ICE2, IDO2, IER2, IFNLR1, IFT27, IFT46, IFT54, IFTAP, IGF2, IGF2R, IGFALS, IGFBP2, IGHMBP2, IGSF1, IGSF10, IGSF23, IGSF3, IGSF8, IGSF9, IHO1, IKBIP, IL10, IL10RA, IL12RB1, IL13RA1, IL17RC, IL1A, IL1B, IL1R1, IL1RN, IL20RA, IL21R, IL22RA1, IL22RA2, IL2RA, IL2RB, IL33R, IL36RN, IL4I1, IL5RA, IMMT, IMPG1, INCA1, INHBE, INPP4A, INPP5D, INPP5E, INSYN2A, INSYN2B, INTS1, IQCN, IQGAP3, IQSEC3, IQUB, IRAK2, IRAK3, IRF9, IRX4, ISM2, ITFG2, ITGA2B, ITGA3, ITGA5, ITGA7, ITGB3BP, ITGB6, ITIH2, ITIH4, ITIH5, ITPKB, ITPKC, ITSN2, IWS1, IYD, IZUMO1, IZUMO1R, JADE3, JAK2, JHY, KANK1, KANK4, KANSL3, KATNIP, KCNH8, KCNJ3, KCNMB1, KCNN1, KCNV2, KDM4C, KIAA0319L, KIAA0408, KIAA0513, KIAA0586, KIAA0753, KIAA1210, KIAA1328, KIAA1549, KIAA1614, KIAA1671, KIAA1755, KIAA1958, KIF15, KIF16B, KIF17, KIF18A, KIF19, KIF20A, KIF20B, KIF24, KIF27, KIN, KIZ, KL, KLC2, KLC3, KLF1, KLF17, KLF4, KLHDC7A, KLHL12, KLHL30, KLHL41, KLK5, KMO, KMT2C, KMT5B, KNDC1, KNL1, KPNA7, KRI1, KRT17, KRT4, KRT78, KRT80, KRTCAP3, KSR1, KY, L2HGDH, LAG3, LALBA, LAMA1, LAMA2, LAMB3, LAMC2, LAMC3, LARGE2, LAT, LATS2, LBP, LBR, LCA5, LCMT1, LCP2, LCT, LETM2, LGALS3, LGALS3BP, LGMN, LGR5, LIG1, LIG3, LIG4, LIMA1, LINS1, LIPG, LIPH, LMNA, LMOD3, LMTK2, LNX2, LONRF3, LPCAT1, LPIN1, LRCOL1, LRGUK, LRIF1, LRIG3, LRIT1, LRIT2, LRP10, LRP11, LRP8, LRPAP1, LRR1, LRRC14B, LRRC17, LRRC3C, LRRC43, LRRC63, LRRC66, LRRC74A, LRRC8E, LRRCC1, LRRIQ3, LRRIQ4, LRRK1, LRRN4, LRWD1, LSG1, LSS, LTBP2, LTBR, LTN1, LTO1, LUM, LUZP1, LY6G6C, LYPLAL1, LYSMD3, LYST, LYZL4, MAJIN, MAK, MAMDC2, MAML3, MAMLD1, MAN1C1, MANEA, MANSC1, MAP1A, MAP6, MAP7D3, MARCHF10, MARCHF8, MARCO, MAST4, MASTL, MATK, MATN2, MATN4, MAVS, MCM2, MCM3AP, MCM4, MCM9, MCTP2, MDC1, MDFI, MDFIC, MDH1B, MED12, MEFV, MEIS3, MEOX1, MEP1B, MERTK, METTL25, MFGE8, MFSD6, MGA, MGME1, MIA3, MICAL1, MICU3, MIEF2, MIMS2, MINDY2, MIPOL1, MKI67, MLPH, MLXIP, MMP11, MMP19, MMP25, MMP27, MMRN1, MMRN2, MNMIP1, MOCOS, MOGS, MOSPD1, MOSPD2, MOV10L1, MPHOSPH9, MPI, MPIG6B, MRI1, MRNIP, MRO, MROH2B, MRPL10, MRPL32, MRPS18B, MRPS26, MRPS35, MRTFB, MS4A1, MS4A2, MSC, MTBP, MTERF3, MTHFD1L, MTHFR, MTMR10, MTRR, MTSS2, MTUS2, MUC13, MUC15, MUC20, MUL1, MYBBP1A, MYBPC1, MYBPC2, MYCBPAP, MYLK2, MYLK3, MYMK, MYO18B, MYO1H, MYO9A, MYOM2, MYT1, MYT1L, NADSYN1, NANOS2, NBAS, NCF1, NCKAP5, NCOA4, NCR1, NDUFA10, NDUFS5, NDUFV3, NECTIN2, NEIL2, NEIL3, NEK4, NES, NETO1, NEXMIF, NFATC2IP, NFE2L3, NFX1, NID1, NIN, NKD1, NKPD1, NKX3-1, NLRC3, NLRC5, NLRP3, NMRK1, NMS, NMUR2, NOC2L, NOC3L, NOD1, NOD2, NODAL, NOM1, NOP2, NOS3, NOSTRIN, NOTCH4, NOX3, NOXO1, NPAT, NPHP1, NPPA, NQO2, NR4A1, NRDE2, NRK, NSMAF, NT5E, NTSR1, NUDT13, NUDT5, NUDT7, NUFIP1, NUMA1, NUMB, NUP188, NUP210, NUP210L, NUSAP1, NUTM1, OASL, OBSL1, OCA2, OCEL1, ODAD1, OFD1, OGFR, OIP5, OLFM4, OLFML2B, OMA1, OOEP, OSBPL3, OSCP1, OSGIN1, OTOP1, OTUB2, P2RY14, P3H3, PACRGL, PACS2, PADI2, PAK1IP1, PALB2, PAM, PAMR1, PAPLN, PAPOLG, PAQR5, PARK7, PARN, PARP12, PARP14, PARP2, PARP9, PASK, PATE2, PATJ, PAXX, PCARE, PCCA, PCED1A, PCK1, PCOLCE2, PCSK1N, PCSK2, PCSK4, PCSK7, PDCD1, PDCD11, PDCD1LG2, PDE1A, PDE9A, PDILT, PDP2, PDZD2, PEAK1, PEAR1, PEBP4, PEG3, PENK, PER3, PERM1, PGBD5, PGR, PHF20L1, PHF24, PHF3, PHLDB1, PHRF1, PHTF1, PHTF2, PI4KA, PIGG, PIGQ, PIGR, PIH1D1, PIK3AP1, PIK3C2A, PIK3C2G, PIK3IP1, PIK3R5, PIP5K1C, PIP5KL1, PITPNM1, PITPNM2, PITX3, PIWIL2, PIWIL4, PKD2L2, PKHD1, PKHD1L1, PKMYT1, PKN2, PKP2, PLA1A, PLA2G2D, PLA2G4D, PLA2G4E, PLA2G4F, PLA2R1, PLAC8L1, PLAUR, PLB1, PLBD1, PLBD2, PLCB2, PLCB3, PLCE1, PLCG2, PLCH1, PLCZ1, PLEKHG1, PLEKHG2, PLEKHG4, PLEKHG5, PLEKHG6, PLEKHM3, PLEKHS1, PLIN2, PLK4, PLOD1, PLPP5, PLSCR4, PLTP, PLXDC2, PLXNB2, PMEL, PML, PMS1, PNKP, PNN, PODN, POLE, POLG2, POLH, POLK, POLN, POLR1A, POLR3D, POMT1, POP1, POPDC1, POR, POU2AF2, PPA1, PPID, PPIL6, PPIP5K1, PPL, PPP1R13L, PPP1R16A, PPP1R26, PPP1R3A, PPP1R9A, PPP6R2, PPP6R3, PPRC1, PPY, PRDM14, PRDM16, PRIMPOL, PRMT7, PRMT9, PRNP, PROCA1, PROKR1, PROM1, PROM2, PROP1, PROSER2, PRR11, PRR12, PRR14, PRR14L, PRR19, PRRC2A, PRSS23, PRSS27, PRSS38, PRSS54, PRSS55, PRSS8, PRUNE2, PSTPIP2, PTGDR, PTGFRN, PTGIS, PTGR3, PTGS2, PTH2R, PTK7, PTPN11, PTPN13, PTPN21, PTPN23, PTPRB, PTPRC, PTPRE, PTPRG, PTPRN2, PTPRZ1, PUS10, PUS7L, PWWP3A, PWWP3B, PXMP2, PXMP4, PYGL, PYGM, QRICH2, RAB11FIP3, RAB11FIP4, RAB9A, RABEP2, RABL6, RAD17, RAD18, RAD54L, RADX, RAG1, RALGPS2, RANBP2, RANGAP1, RAPGEF1, RAPGEF5, RARRES2, RARS2, RASGEF1C, RASSF7, RBBP8, RBCK1, RBFA, RBFOX3, RBM33, RBM41, RBM44, RBP2, RC3H1, RCC1L, RD3, RDH14, RDH5, REL, RESF1, RETREG1, REV1, REV3L, REX1BD, REXO1, RFC1, RFTN2, RFWD3, RFX6, RGR, RGS11, RGS20, RGS21, RGS22, RGS9, RHBDD1, RHOBTB1, RHOBTB2, RIF1, RILP, RIMBP2, RIMKLA, RIN3, RIOX2, RIPK2, RIPK4, RIPOR1, RITA1, RLBP1, RMDN1, RNASE10, RNF115, RNF144A, RNF168, RNF17, RNF186, RNF212B, RNF6, RNFT1, ROBO4, ROGDI, ROS1, RP1L1, RPA2, RPGR, RPGRIP1L, RRBP1, RRM2B, RRP12, RRP15, RRP1B, RRP8, RS1, RSPH6A, RTF2, RTKN2, RTL9, RTN2, RTN3, RTP4, RTTN, RUBCN, RUBCNL, RUFY4, RWDD2B, RXFP2, S100A14, S1PR4, SAAL1, SAC3D1, SACK1A, SACK1B, SACK1C, SACK1E, SACK1G, SAG, SAMD11, SAMD7, SARAF, SART3, SAXO4, SAXO5, SBF1, SCAF11, SCAP, SCAPER, SCEL, SCN10A, SCNN1B, SCNN1G, SCUBE2, SDC1, SDE2, SDF2L1, SDF4, SDHAF4, SDK1, SDK2, SEBOX, SEC14L3, SEC16A, SEC16B, SEC31B, SELE, SELP, SEMA3G, SEMA4B, SEMA4F, SEMA7A, SENP6, SEPSECS, SEPTIN10, SEPTIN4, SERAC1, SERINC2, SERPINA5, SERPINB10, SERPING1, SERPINI2, SETD1B, SETD2, SETD3, SETX, SF3B2, SFTPB, SFXN1, SGSM2, SH3TC1, SH3TC2, SHBG, SHLD1, SHOC1, SHPRH, SHROOM2, SHROOM3, SHROOM4, SIGLEC1, SIGLEC15, SIK2, SIMC1, SIPA1L2, SIRAL1, SIT1, SKAP1, SLAMF6, SLAMF8, SLC10A2, SLC11A2, SLC12A8, SLC13A2, SLC13A3, SLC14A1, SLC15A1, SLC16A10, SLC16A3, SLC16A4, SLC16A6, SLC16A9, SLC18A1, SLC19A1, SLC22A14, SLC22A16, SLC24A1, SLC25A24, SLC25A33, SLC26A7, SLC27A3, SLC27A6, SLC28A1, SLC2A2, SLC2A6, SLC34A1, SLC35D1, SLC35H1, SLC37A1, SLC38A12, SLC39A12, SLC39A14, SLC3A1, SLC43A1, SLC45A1, SLC45A4, SLC4A1, SLC5A5, SLC5A8, SLC6A12, SLC6A14, SLC6A19, SLC7A11, SLC7A6, SLC8B1, SLC9A3, SLC9B1, SLC9C1, SLCO2A1, SLIT1, SLIT3, SLX4, SMARCAL1, SMARCD2, SMC1B, SMO, SMPD2, SMTNL1, SMYD3, SNAI3, SNAP23, SNAPC4, SNX16, SNX19, SNX20, SORL1, SOWAHB, SP1, SPACA1, SPACA3, SPAG17, SPAG4, SPAG5, SPAG8, SPARCL1, SPATA19, SPATA21, SPATA31G1, SPATA46, SPATA7, SPATC1, SPG11, SPHKAP, SPICE1, SPINT1, SPNS3, SPP1, SPPL2A, SPR, SPRTN, SPRYD4, SPTA1, SPZ1, SRBD1, SRGN, SRP72, SRRD, SSH2, SSPN, SSR2, SSUH2, ST3GAL1, ST6GALNAC2, ST6GALNAC4, ST6GALNAC6, STAB2, STAP2, STARD13, STARD8, STEAP2, STEAP3, STIL, STIM2, STING1, STK33, STK36, STKLD1, STN1, STOX1, STRN, STRN3, STX8, STXBP2, STXBP5, STYXL1, STYXL2, SUCLG2, SUGP2, SULF2, SULT1B1, SURF2, SYCP1, SYCP2, SYCP2L, SYDE2, SYNE3, SYNJ2, SYNM, SYNPO2, SYT12, SYT13, SYTL1, SYTL3, SZT2, TACC3, TACO1, TAF3, TAF5L, TANC1, TANGO2, TAP1, TARBP1, TARBP2, TASP1, TBATA, TBC1D22A, TBC1D25, TBC1D31, TBC1D32, TBC1D9B, TBL3, TBX19, TBX4, TBX6, TBXT, TCF23, TCF3, TCHP, TCIM, TCN2, TCTN1, TCTN3, TDP2, TDRD12, TDRD6, TDRKH, TECR, TEDC1, TEKT5, TENT5C, TERB2, TERF1, TESPA1, TET1, TEX11, TEX14, TEX28, TEX35, TEX36, TEX9, TFAM, TFF2, TFF3, TFPI2, TG, TGM3, THEM5, THEMIS2, THOC5, THSD1, THTPA, TIAM1, TIAM2, TICRR, TIGIT, TIMD4, TINAG, TJP2, TJP3, TKFC, TLCD1, TLDC2, TLR1, TLR2, TLR7, TLR8, TM4SF4, TM4SF5, TMBIM1, TMC4, TMC5, TMCO4, TMEM108, TMEM117, TMEM131, TMEM154, TMEM156, TMEM168, TMEM174, TMEM177, TMEM190, TMEM201, TMEM202, TMEM212, TMEM247, TMEM38B, TMEM45B, TMEM51, TMEM62, TMEM72, TMEM87B, TMF1, TMIGD1, TMPRSS15, TMSB10, TMTC1, TNFRSF11B, TNFRSF8, TNFRSF9, TNFSF12-TNFSF13, TNFSF14, TNFSF8, TNN, TNP1, TNR, TNRC18, TNS3, TNS4, TOM1L1, TONSL, TOP2A, TOPBP1, TOR1AIP2, TP53BP1, TP53BP2, TRABD, TRAF3IP2, TRANK1, TRAPPC11, TRAPPC12, TRAPPC9, TRAT1, TREML2, TRIM25, TRIM58, TRIM65, TRIM66, TRIM67, TRIM69, TRMT1, TRMT13, TRMT44, TROAP, TRPC3, TRPC4AP, TRPM4, TRPM6, TSC2, TSC22D1, TSEN15, TSGA10IP, TSHZ1, TSNAXIP1, TSPOAP1, TSTD2, TTC14, TTC21A, TTC22, TTC3, TTC7A, TTF2, TTI1, TTLL1, TTLL12, TUBGCP6, TULP1, TULP3, TUT7, TWSG1, TXLNB, TXNDC2, TYK2, UBAC1, UBAP2, UBASH3A, UBE2T, UBE3A, UBE4B, UBTF, UBXN10, UBXN11, UCHL1, ULK2, UNC79, UNC93B1, UPRT, URB1, USF3, USHBP1, USP1, USP10, USP20, USP30, USP35, USP36, USP37, USP42, USP45, USPL1, UTP20, UTP3, UVSSA, VARS1, VASN, VCAN, VIP, VPREB3, VPS35L, VPS37C, VPS8, VRK2, VSIG1, VSIG10L, VSIG8, VSTM4, VWA5B2, VWA7, VWCE, VWF, WAPL, WARS1, WARS2, WBP4, WDCP, WDFY4, WDR54, WDR5B, WDR7, WDR72, WDR73, WDR90, WDR97, WDSUB1, WHAMM, WIPF1, WNK2, WNK4, WNT10A, WRAP53, WRN, WWC2, WWP2, XPC, XRCC2, XRCC3, XRN1, XRRA1, XYLB, YBEY, YEATS2, YIPF2, YJU2, YTHDF1, YTHDF3, ZBBX, ZBED4, ZBED8, ZBTB17, ZBTB22, ZBTB4, ZC2HC1C, ZC3H12B, ZC3H14, ZC3H3, ZC3H4, ZC3H6, ZC3HAV1, ZCWPW1, ZDHHC1, ZFAND4, ZFP30, ZFP64, ZFYVE28, ZGPAT, ZHX2, ZMYND15, ZNF106, ZNF182, ZNF185, ZNF235, ZNF236, ZNF276, ZNF292, ZNF317, ZNF318, ZNF366, ZNF407, ZNF446, ZNF451, ZNF454, ZNF483, ZNF512B, ZNF516, ZNF518A, ZNF526, ZNF541, ZNF622, ZNF629, ZNF644, ZNF646, ZNF667, ZNF7, ZNF750, ZNF804A, ZNF804B, ZNF831, ZNF839, ZNFX1, ZNRF3, ZP2, ZRANB3, ZSCAN10, ZSWIM3, ZWINT
Column: mmc10.xlsx-Table_S9-Unnamed_3

Paper: PMC8980745 (part 5 of 35)
